Paper: PMC9218125
Source: Rummagene, which extracts columns of genes from supplementary tables. Genes are given as human symbols even where the study used another organism, and not in the table's order.

Column: 41598_2022_14690_MOESM4_ESM.xlsx-Gene_names-gene; 41598_2022_14690_MOESM2_ESM.xlsx-Coefficents_of_Variation-gene_group
Caption: or only marginally connected to lipids, such as protein palmitoyltransferases (ZDHHC12, ZDHHC5) (Suppl. Table **S05**)  Supplementary Information 4
Genes (23): ACOT7, SAMD8, ZDHHC12, MPDU1, CERS2, ACSL3, HSD17B12, DLAT, SGMS1, NSUN3, CEPT1, ALDH3A2, LPIN1, NSUN2, ELOVL5, THUMPD3, ZDHHC5, FADS3, KMT2C, PLD3, ORMDL2, DECR2, GNPAT

Column: 41598_2022_14690_MOESM4_ESM.xlsx-Overview_comparsions-gene
Caption: or only marginally connected to lipids, such as protein palmitoyltransferases (ZDHHC12, ZDHHC5) (Suppl. Table **S05**)  Supplementary Information 4
Genes (23): NSUN3, DECR2, SAMD8, ZDHHC12, ZDHHC5, DLAT, FADS3, ACSL3, KMT2C, HSD17B12, ORMDL2, MPDU1, PLD3, ELOVL5, ACOT7, CEPT1, SGMS1, LPIN1, CERS2, THUMPD3, NSUN2, ALDH3A2, PPP1R12C

Column: 41598_2022_14690_MOESM3_ESM.xlsx-gene_trap_80-gene; 41598_2022_14690_MOESM3_ESM.xlsx-gene_trap_80_TAG_FAs-gene
Caption: Supplementary Information 3
Genes (20): ZDHHC12, KMT2C, HSD17B12, LPIN1, GNPAT, CEPT1, SAMD8, ORMDL2, DECR2, ACSL3, NSUN2, ZDHHC5, MPDU1, DLAT, NSUN3, SGMS1, PLD3, ELOVL5, THUMPD3, ACOT7

Column: 41598_2022_14690_MOESM3_ESM.xlsx-gene_trap_20-gene; 41598_2022_14690_MOESM3_ESM.xlsx-gene_trap_20_TAG_FAs-gene
Caption: Supplementary Information 3
Genes (21): CERS2, KMT2C, NSUN3, ZDHHC12, DLAT, ELOVL5, GNPAT, HSD17B12, NSUN2, CEPT1, DECR2, ACOT7, SAMD8, ORMDL2, MPDU1, LPIN1, SGMS1, THUMPD3, ACSL3, PLD3, ZDHHC5

Column: 41598_2022_14690_MOESM3_ESM.xlsx-deletion_80-gene; 41598_2022_14690_MOESM3_ESM.xlsx-deletion_80_TAG_FAs-gene
Caption: Supplementary Information 3
Genes (5): GNPAT, CERS2, CEPT1, ALDH3A2, FADS3
